Source: Rummagene, which extracts columns of genes from supplementary tables. Genes are given as human symbols even where the study used another organism, and not in the table's order.

Genes (8): CEBPG, CLDN1, DDIT4, EPHA2, PDE4D, TRIB3, VEGFA, ZFP36L1
Column: 41419_2022_4950_MOESM4_ESM.docx-0-SRAMP
Caption: VEGFA mRNAs contained the highest confidence level of m6A modification (Fig. 2I and Table **S2**)  Table 2

Genes (9): CEBPG, CLDN1, DDIT4, EGR1, EPHA2, PDE4D, TRIB3, VEGFA, ZFP36L1
Column: 41419_2022_4950_MOESM4_ESM.docx-0-Motif_score_1; 41419_2022_4950_MOESM4_ESM.docx-0-RMBase_2_0
Caption: VEGFA mRNAs contained the highest confidence level of m6A modification (Fig. 2I and Table **S2**)  Table 2

Genes (7): CLDN1, DDIT4, EGR1, EPHA2, PDE4D, TRIB3, VEGFA
Column: 41419_2022_4950_MOESM4_ESM.docx-0-Motif_score_SP_1; 41419_2022_4950_MOESM4_ESM.docx-0-BERMP
Caption: VEGFA mRNAs contained the highest confidence level of m6A modification (Fig. 2I and Table **S2**)  Table 2

Paper: PMC9122982
